Paper: PMC3638162
Gene lists read by software from the paper's tables and supplementary files (Rummagene). Names were converted to human gene symbols, whatever the organism studied; row order is not kept.

Column: srep01744-s2.xls-Table_S5-Network_Characteristic_Analysis_of_ADR-related_Proteins_and_Identification_of_ADR-ADR_Associations
Caption: Supplementary InformationSupplementary Table S3-S5
Genes (523): AANAT ABAT ABCB1 ABCB11 ABCC2 ABCG2 ABL1 ACADSB ACE ACE2 ACHE ACO2 ADA ADCY1 ADH4 ADK ADRA1A ADRA1B ADRA1D ADRA2A ADRB1 ADRB2 ADRB3 ADSS2 AGT AGTR1 AGTR2 AHCY AHR AIFM1 ALAS2 ALB ALDH1A3 ALDH3A1 ALDH3B1 ALDH3B2 ALOX12 ALOX12B ALOX15 ALOX15B ALOX5 ALOXE3 ALPL ANPEP ANXA1 APOB APOE APP AQP2 AR AREG ARG1 ASS1 ATN1 ATP1A1 ATP1A2 ATP1A3 ATP1A4 ATP2A1 ATP2A2 ATP2A3 ATP2B1 ATP5F1D ATP5MK AVEN BCHE BHMT CA1 CA12 CA13 CA14 CA2 CA3 CA4 CA5A CA6 CA7 CA8 CA9 CACNA1C CACNA1D CACNA1F CACNA1G CACNA1H CACNA1I CACNA1S CACNA2D1 CACNA2D4 CACNB2 CACNG1 CALM1 CALML3 CALN1 CASP3 CBS CCKAR CCKBR CELA1 CES1 CES2 CHRM1 CHRM2 CHRM3 CHRM4 CHRM5 CLDN5 COL1A1 COMT COX7A1 CPN1 CPS1 CPT1A CRABP1 CRAT CRYAB CSK CTSB CTSG CTSL CTTN CYB5R3 CYP11A1 CYP11B1 CYP19A1 CYP1A1 CYP1A2 CYP21A2 CYP2A6 CYP2B6 CYP2C19 CYP2C8 CYP2C9 CYP2D6 CYP2E1 CYP2F1 CYP3A4 CYP3A5 CYP3A7 CYP7A1 DCK DDC DHFR DPP6 DPYD DRD1 DRD2 DRD3 DRD4 DRD5 EFNB2 EGF EHHADH ENPEP EPHA1 EPHA6 EPHB1 EPHB4 ESR1 ESR2 ESRRA ESRRB ESRRG FDPS FGFR1 FGFR2 FGFR3 FGFR4 FKBP1A FLT3 FYN GAA GABRA1 GABRA2 GABRA3 GABRA4 GABRA5 GABRA6 GABRB1 GABRB2 GABRB3 GABRD GABRE GABRG1 GABRG2 GABRG3 GABRP GABRQ GAK GALE GANC GGT1 GLA GLUD1 GOT1 GRIA1 GRIN1 GRIN2A GRIN2B GRIN2C GRIN2D GRIN3A GRIN3B GRINA GSDME GSK3A GSK3B GSTA2 HADHA HCN3 HGD HK1 HLA-A HMGCR HPRT1 HRH1 HRH2 HRH3 HRH4 HSD11B2 HSD17B6 HSPA1B HSPA2 HSPA4 HSPA5 HSPA6 HTR1A HTR1B HTR1D HTR1E HTR1F HTR2A HTR2B HTR2C HTR3A HTR3B HTR3C HTR3D HTR3E HTR4 HTR5A HTR6 HTR7 IL2RA IL2RB INS INSR KCNA1 KCNA10 KCNA2 KCNA3 KCNA4 KCNA5 KCNA6 KCNA7 KCNAB1 KCNAB2 KCNAB3 KCNB1 KCNB2 KCNC1 KCNC2 KCNC3 KCNC4 KCND1 KCND2 KCND3 KCNE1 KCNE2 KCNE3 KCNE4 KCNE5 KCNF1 KCNG1 KCNG2 KCNG3 KCNG4 KCNH1 KCNH2 KCNH3 KCNH4 KCNH5 KCNH6 KCNH7 KCNH8 KCNJ1 KCNJ10 KCNJ11 KCNJ12 KCNJ13 KCNJ14 KCNJ15 KCNJ16 KCNJ2 KCNJ3 KCNJ4 KCNJ5 KCNJ6 KCNJ8 KCNJ9 KCNK1 KCNK10 KCNK12 KCNK13 KCNK15 KCNK16 KCNK17 KCNK18 KCNK2 KCNK3 KCNK4 KCNK5 KCNK6 KCNK7 KCNK9 KCNMA1 KCNMB1 KCNMB2 KCNMB3 KCNMB4 KCNN1 KCNN2 KCNN3 KCNN4 KCNQ1 KCNQ2 KCNQ3 KCNQ4 KCNQ5 KCNS1 KCNS2 KCNS3 KCNT2 KCNV1 KCNV2 KCTD11 KIT LAP3 LCK LCT LEFTY2 LRP1 LRP10 LRP11 LRP12 LRP2 LRP3 LRP4 LRP5 LRP6 LRP8 LTA4H MAN2A1 MAN2B1 MANEA MAOA MAOB MAP2K1 MAP2K2 MAP2K3 MAP2K4 MAP2K5 MAP2K6 MAP2K7 MAPK1 MAPK10 MAPK11 MAPK12 MAPK13 MAPK14 MAPK15 MAPK3 MAPK4 MAPK6 MAPK7 MAPK8 MAPK9 MED1 MGAM MIF MME MT-ATP6 MT-ND1 MTHFR MTR NAGLU NAT1 NAT2 NGFR NOS2 NPR1 NR1I3 NR3C1 NR3C2 NT5E NTRK1 OPRD1 OPRK1 OPRL1 OPRM1 ORM1 PAH PAQR5 PARP1 PDCD1 PDCD10 PDCD11 PDCD2 PDCD4 PDCD5 PDCD6 PDCD7 PDE4A PDE4B PDE4C PDE4D PDGFRA PDGFRB PFKP PGR PIK3C3 PKM PLA2G1B PLCB1 PLCL1 PLK4 POLB POLG PPARA PPAT PRKCA PRKCB PRKCD PRKCE PRKCG PRKCH PRKCI PRKCQ PRKCZ PRKD1 PRKD3 PROC PTAFR PTGER3 PTGFR PTGS1 PTGS2 PYGL RARA ROPN1B RXRB SAFB SAFB2 SCN10A SCN11A SCN1A SCN1B SCN2A SCN2B SCN3A SCN3B SCN4A SCN5A SCN7A SCN8A SCN9A SCNN1A SERPINA6 SI SIGMAR1 SLC12A1 SLC12A2 SLC12A3 SLC14A2 SLC1A2 SLC22A6 SLC25A6 SLC2A4 SLC6A1 SLC6A2 SLC6A3 SLC6A4 SNCA SOD1 SRA1 SRD5A1 SREBF1 STK10 STK17A TAT TBXAS1 TCF12 TCF19 TCF20 TCF21 TCF23 TCF24 TCF25 TCF3 TCF4 TGFB1 TGFB3 TH TOP1 TOP2A TP53 TPH1 TPMT TRAF1 TRAF2 TRAF3 TRAF4 TRAF5 TRAF6 TRAF7 TREH TSPO TTR TXNRD1 TYMP TYMS UGT1A1 UQCRC2 XPNPEP1
